Gene lists read by software from the paper's tables and supplementary files (Rummagene). Names were converted to human gene symbols, whatever the organism studied; row order is not kept.

Genes (6): BNIP1, CYTH1, EXOC1, EXOC3, PREB, SEC13
Column: KMAB_A_1707418_SM8972.docx-5-Name
Caption: Supplemental Material  Click here for additional data file

Paper: PMC8648323
